Paper: PMC4902078
Gene lists read by software from the paper's tables and supplementary files (Rummagene). Names were converted to human gene symbols, whatever the organism studied; row order is not kept.

Column: ijo-49-01-0361.nxml--Gene; ijo-49-01-0361.nxml--Gene_name
Caption: **Table IV**  Importance score results in the random forestIL18ITGA11DRD2SERPINA3XPD(ERCC2)α5-nAChRIL1BTNFR1TP73REV1NAT2Cerb1Bcl-2TLR9IL8FasLITGB3CYP2E1SOD3DAT1
Genes (16): TNFRSF1A ITGA11 DRD2 SERPINA3 TP73 REV1 TLR9 CYP2E1 BCL2 ITGB3 SLC6A3 CXCL8 IL1B NAT2 IL18 SOD3
